Gene lists read by software from the paper's tables and supplementary files (Rummagene). Names were converted to human gene symbols, whatever the organism studied; row order is not kept.

Genes (102): A1BG A2M ACTA2 ADGRF5 AHSG ALB AMBP APMAP APOA2 APOC1 ATRN B2M BTD C1QA C1QB C1QC C1R C1RL C1S C2 C3 C4A C5 C6 C7 C8A C8B C9 CA1 CAMP CD5L CDH5 CFB CFD CFH CFI CLU CNDP1 CNN1 CP CPB2 CPN1 CPN2 CRP CRTAC1 DBP ECM1 ERCC2 F11 F13B FCGBP FCN3 FETUB FGA FGB FGG FN1 FSTL1 GPX3 GSN HABP2 HBA1 HRG IGFBP3 ITIH1 ITIH2 ITIH4 LCAT LCN2 LRG1 LUM LYZ MASP1 MBL2 MELTF NRP2 PLG PLTP PON1 PON3 PRDX2 PRG4 PROC PROS1 PROZ PZP RBP4 SAA1 SAA4 SELL SERPINA1 SERPINA5 SERPINA7 SERPINC1 SERPINF1 SERPINF2 SHBG SPARC TNFRSF1A TTR VEGFD VTN
Column: mmc5.docx-0-Protein_abbreviation

Paper: PMC13734802
